Paper: PMC4836156
Gene lists read by software from the paper's tables and supplementary files (Rummagene). Names were converted to human gene symbols, whatever the organism studied; row order is not kept.

Column: 12859_2016_Article_1002.nxml--Gene
Caption: ChemiRs, which were sorted according to their significance of activity changes (i.e., −log(p-value)). The 9**3**  Ninety-three related human genes and associated PubMed references of searching by chemical for MeSH ID (D004051, Diethylhexyl Phthalate)NR1I2PPARGPPARACYP3A4CYP19A1ESR1CASP3CYP1A1NR1I3NR4A1CYP2C9ARAKR1B1AKT1IL4HEXBHEXAESR2CYP1B1CXCL8CDO1CASP9CASP8CASP7BCL2BAXAHRACADVLACADMABCB1ZNF461VCLTXNRD1TP53STARSREBF2SREBF1SQLESLC22A5SCDSCARA3PTGS2PRNPPPARGC1ANR4A3NR4A2NR1H3NCOR1MYCMMP2MED1MBD4MARSLHCGRLFNGIL17RDID1HSD11B2HMGCRGUCY2CGLRX2GJA1FSHRFSHBFASNEP300DHCR24DDIT3CYP2C19CTNNB1CSNK1A1CLDN6CGBCGACELSR2CDKN1AAOX1VEGFAAMHTNFTIMP2SUOXRPS6KB1PPARDPIK3CAPAPSS2PAPSS1NCOA1MTORMMP9MAPK3MAPK1LAMP3
Genes (91): CELSR2, LHCGR, VEGFA, CXCL8, NR1I2, DDIT3, BAX, CYP2C19, CTNNB1, PPARGC1A, MBD4, NR4A3, ACADM, CASP9, TP53, IL17RD, NR4A2, DHCR24, MYC, AOX1, FSHR, AKR1B1, CDO1, CYP19A1, MAPK1, PRNP, STAR, CASP7, CYP2C9, NCOR1, CLDN6, HMGCR, HEXB, ABCB1, MMP9, PAPSS1, GJA1, AR, CASP8, SREBF1, PTGS2, SCARA3, HSD11B2, ZNF461, MTOR, SREBF2, GUCY2C, PPARD, SCD, ACADVL, NCOA1, HEXA, AKT1, FSHB, PPARA, LAMP3, AMH, CYP1B1, VCL, PPARG, SLC22A5, NR4A1, MED1, SUOX, ESR2, TIMP2, PIK3CA, TNF, GLRX2, TXNRD1, CDKN1A, CSNK1A1, MAPK3, CYP1A1, CGA, SQLE, MMP2, LFNG, AHR, CYP3A4, IL4, CASP3, NR1H3, ESR1, BCL2, PAPSS2, EP300, FASN, RPS6KB1, NR1I3, ID1
